Paper: PMC12813701
Source: Rummagene, which extracts columns of genes from supplementary tables. Genes are given as human symbols even where the study used another organism, and not in the table's order.

Column: eh5c00336_si_001.pdf-1-Target_gene
Genes (10): TWF1, TP53, ARPP19, PLAGL2, SLC7A11, TNFRSF10B, DNMT1, PKM, KPNA6, FYCO1

Column: eh5c00336_si_002.xlsx-Supplementary_File_2-Supplementary_File_2
Genes (234): CAPRIN1, MXD1, MYL9, RGS3, ATXN1, S100A8, PKNOX1, SOX4, CCNA2, ROCK1, MAPK14, SP2, AKT1, OSCP1, LDHA, CCND1, MYC, VCAM1, SP3, PIK3R2, STAT1, MT1M, FBXW7, PCNA, CDK1, CCND2, KRAS, SMAD4, MMP14, PRDX6, YBX3, MAFB, PITPNC1, DYRK2, PPP2R5E, CRKL, PDGFRB, REG4, IGF1R, CADM1, PAK4, BCL3, PLK2, MYCN, CXCR4, CUL5, IRS1, TNFAIP3, MAP3K9, TP53INP2, AGPAT2, IL6R, TOX, CTDSP2, HSP90B1, CDKN1B, ADAM9, JPH2, NLRP3, MIF, RAB14, E2F1, NOS3, TACC3, CARM1, IL6, PIK3CG, PTPN7, HOXA9, NCSTN, CXCL12, LRRC8A, MMP2, INSIG1, CXCL2, WNT4, AURKB, CISH, CYP19A1, RHOB, PRKCH, H2AX, CRK, BCAR1, DCBLD2, EGFL7, ECT2, NOTCH2, STAT5A, CDKN1A, PRKAA1, MEN1, STMN1, PTPRF, PITX1, COPS5, RAB5A, ADAM10, MTUS1, MXI1, CCL3, LDHB, MEF2C, VEGFA, STARD10, GATA3, DHFR, MAPK1, ATG4A, GCM1, HIPK3, TMED7, SEMA3A, FEN1, TGFBR2, TLR2, SLC2A4, ESR1, EPB41L3, EGR1, TOM1, ARTN, LRP6, CARD10, ATM, ABCB1, ZNF217, MAP3K1, ZEB1, MYLIP, IFNG, CORO1A, NOTCH1, BRCA1, HMOX1, STX16, IL4, TNK2, DNMT1, NFKBIA, CDK9, IGFBP2, HNF4A, POLR3G, SH3PXD2A, CDKN2A, TCF4, IL1A, MDM4, SATB1, ZNRD2, CDK4, PTEN, SLC7A5, CDK2, SCARB1, BASP1, CEBPB, CDC27, TMC7, MERTK, DACT3, HIPK1, DND1, RHOU, LMO2, EZH2, BCL2, PLD1, ADGRE5, TGFB1, SLC16A2, PTBP2, MAPK7, CAB39, PARP1, MLEC, RPS6KA3, TEK, FSCN1, NFIX, TSC1, NCAN, CFTR, MMP7, SP1, TAL1, CPNE3, BCL2L11, PSAP, CDK6, CHEK1, TP53, DEDD, NFIA, PRDM1, PTPN9, ARHGAP19, E2F2, FGFR3, PGR, PAX6, EIF2S3, BMPR2, FOXO3, SOCS1, SIRT1, STAT3, XIAP, SLC6A4, SOX2, ABCB9, TRIB3, OXTR, FOXO1, TRIM11, MMP9, SPRED1, TMEM92, CDKN2D, CYB5A, LIF, HAX1, FAF1, ST7L, FGF11, POLD1, IKBKB, CHUK, NDST1, ADM, ACVR1B, CYP11B2, FURIN
